Paper: PMC11993713 (part 3 of 3)
Gene lists read by software from the paper's tables and supplementary files (Rummagene). Names were converted to human gene symbols, whatever the organism studied; row order is not kept.

Column: 41598_2025_96655_MOESM1_ESM.xlsx-S14-Table_S14_MR_Analysis_Results_in_the_Replication_Phase_GTEx_Blood_cis-eQTLs_as_Exposure_and_Sepsis_from_the_FinnGen_R12_Database_as_Outcome
Genes (10): BPI, COL5A3, GNLY, SERPINE2, ATG4B, ZNF211, TNFSF4, TUBA1C, SLC26A8, PDGFB
